Paper: PMC8907215
Source: Rummagene, which extracts columns of genes from supplementary tables. Genes are given as human symbols even where the study used another organism, and not in the table's order.

Column: 41598_2022_7856_MOESM1_ESM.docx-5-
Caption: the result of integrated analysis of the Japanese GWAS and international meta-GWAS comparing all COVID-**1**  Supplementary Information
Genes (6): OAS1, CCHCR1, KANSL1, DPP9, TMEM65, LZTFL1

Column: 41598_2022_7856_MOESM1_ESM.docx-6-
Caption: the result of integrated analysis of the Japanese GWAS and international meta-GWAS comparing all COVID-**1**  Supplementary Information
Genes (6): VSTM2A, TAC4, CCHCR1, LZTFL1, DPP9, OAS3
